Paper: PMC6675718
Source: Rummagene, which extracts columns of genes from supplementary tables. Genes are given as human symbols even where the study used another organism, and not in the table's order.

Column: CAM4-8-4338-s001.docx-2-Gene
Caption: 19‐del and EGFR amplification. All mutations in these two patients are listed in Table **S1**  Click here for additional data file
Genes (11): KMT2D, FLT1, MAGI2, KDM6A, FAT1, TP53, KEAP1, NOTCH2, NOTCH3, FAT4, SPTA1
